Paper: PMC5099422
Source: Rummagene, which extracts columns of genes from supplementary tables. Genes are given as human symbols even where the study used another organism, and not in the table's order.

Column: emm201689a.nxml--Cytokines
Caption: IL-4, IL-13, IFN-γ and IL-2 cytokines compared with the OVA-sensitized anti-IgG1-NP-treated mice (Figure 2b, **Table 1**)  BALF levels of pro-inflammatory cytokines are significantly decreased following treatment with the anti-IL4Ra-NPsIL-6IL-17GM-CSFIL-5TNF-αMCP-1IL-13IFN-γIL-2IL-12p40/70IL-4
Genes (7): CCL2, IL4, IL17A, IL5, IL6, IL2, IL13
